Gene lists read by software from the paper's tables and supplementary files (Rummagene). Names were converted to human gene symbols, whatever the organism studied; row order is not kept.

Genes (372): ENTPD2 BCDIN3D MAGI2 TINAGL1 SYNPO2 GFPT1 SLC52A3 GDPD5 CD244 PDIA3 ARHGAP21 FKBP5 NPR3 SPTB H6PD LRRC46 YIPF7 FHL5 MAP3K8 STX17 PLLP LMTK1 KLHDC4 FBXL4 CDR2L NISCH CHD5 AOC3 NOS1 AGTPBP1 TIGAR FRMPD3 LPAR4 WDFY3 PKD2 DUSP15 ORC4 CRADD SRGAP3 AKR1D1 BPGM SLC25A11 PRKD1 ZMYND19 FYCO1 CLRN1 ZPLD1 UBAP1 LCLAT1 MPRIP RMND1 LYG2 USP54 VWF GFRA4 NRXN1 ZZZ3 FRS2 PTTG1IP PTS ZNF362 NKAIN2 DNAJB6 PRRG4 RFC5 EYA3 ONECUT1 NPM2 AP2M1 UBR5 CLIC4 GATM EVI5 LARS2 TMEM184A HDAC7 CAAP1 PPARD ARPC1A EMCN IQGAP2 M6PR LITAF AKTIP QPCT AGFG1 MYCN PDGFB DCTN1 ASPH ZFR ASNS AGL FNBP1 EFCAB11 APOBEC2 DPYSL2 QKI SLC25A37 RCSD1 FHL3 NUP153 HSP90B1 CYTIP HSPH1 CRK SLC46A1 SCARA3 ERN1 COL18A1 MBNL3 IGFN1 AKR1B10 GCOM1 RAI14 ACSL1 FAM204A ALKBH2 EPB41L2 FAAP100 MPND PIK3R1 PRODH2 DRC9 KLHL36 ALDH1A1 CTBS TPM1 GET3 FBXW5 WNK1 ZNF536 ANXA6 UBXN2A PLA2G3 PALB2 SIX4 UNKL FBLIM1 HERPUD1 PIANP ZNF532 HOXB7 CADPS2 RAB24 LZTS2 HSD17B3 ANG IL10RB TPST1 CD80 MORC2 SERPIND1 RAD51C BCO1 TDRD7 LAMC1 PPIP5K1 NME1 NFKBIA OLFM1 PTPRE RYR3 MAD1L1 DEK MLLT10 CCDC102A BMP6 SLC47A1 PRRG3 NIN MGAT4C RTEL1 LPCAT2 ANGPT4 LRCH1 CYB561A3 CHMP1A SDC2 TSPAN14 MIMS2 PHF3 CAP2 EDA SH3BGR PXDNL TRAF5 UGP2 IGSF9 PEX11G ROBO4 IFT122 ORMDL1 ACSL3 TRAF3IP3 ADAMTS15 ANAPC2 GNA14 MILR1 LHX6 HTATIP2 SPAG1 SLC4A2 TTI2 SPNS3 CNTF FBXL7 P2RX7 CAVIN2 KCNA2 SLC26A5 PDK1 SMYD1 CTNS IL18 COMMD6 MCOLN1 FUBP1 SESTD1 TMEM45A COL12A1 CORO2B CSRP1 TEN1 GPC3 NAB1 ERP44 PECAM1 ABHD2 IDO2 FBN2 ARF5 TNS2 LPL IRF2 RPL3L METTL16 PRKAB1 PCIF1 CHST14 CARF SGCB ENTR1 TENT2 CNTN4 MOB2 SPART DDX3X DUSP23 UBE2E1 KRT15 CCL17 LCK ARSB EVA1A RABGAP1L MAP3K20 MTRF1L HEYL B4GALT5 PDHA1 GP5 SLC26A11 AGPS MMP14 ATMIN MNS1 CDK2AP1 KCNQ1 TCF7L2 MRPL20 ARHGEF10 KCNQ3 DERL2 TMEM216 NT5C3A IGHMBP2 LNX2 ANKRD16 BATF TMEM108 DOLPP1 AKT3 CNTNAP1 REEP2 PLAG1 REV1 ADCK1 TMEM80 ZCCHC17 EML1 MYADML2 SLC12A2 ORC2 GFUS RSPRY1 SLC35E3 GTPBP6 SLC25A12 OXR1 KTN1 ABCA7 SLC1A2 PDGFA RIPOR1 CCL1 PCBD1 RGCC SLC25A47 HS2ST1 GSE1 TIA1 IPMK IDS HCRT TAAR1 SCUBE2 PRPF31 HMG20A NUP214 RNFT1 TMEM254 SYT14 SPRN CAMTA1 AFF1 SFXN1 EDEM1 GRAMD1B GASK1B TJP3 XRCC5 ZMAT4 SIRT6 KCNB1 SCLT1 TFPI UFSP2 ERO1A CSPG4 CTSB COMMD1 CIAO2B ARTN TSG101 TEC CAPN15 FCN2 FRMD4B NCOA5 XKR8 TRNAU1AP DUSP19 CHAF1A PDIA4 TBX15 PKN3 LRRFIP1 GJC2 ATRNL1 ZNF408 EEIG1 SEC16B MSANTD2 SLC27A2 VANGL2 FARS2 MAOB ITPR1 IGF2BP2 NAXD LIMK2
Column: Table_2.xlsx-6-week-old-Unnamed_1
Caption: the expression of their non-WB counterparts. The complete DE transcripts lists are available in **Supplementary Table 2**  Click here for additional data file

Genes (504): CCM2 ALG12 MGST1 CREB3L2 UBAC1 NCOR1 SBNO2 FGF16 ATL2 ATP13A3 PSAP CPEB4 FBLN1 EDA PHF19 RAP1GAP2 UNKL FEM1C MGAT5B HTRA1 HSPA5 CCR7 MBNL3 LRCH3 CTSS AFG1L NEDD1 VPS9D1 BASP1 DUOXA1 FCER1G DNAJC16 ULK1 DNAJC1 RNF19B MYO1B FBXO6 NES PPP1R3A SUCLA2 RHOT1 RGS18 NAALADL2 COLEC12 STAG3 STAT6 ENTPD2 CHRM4 TYW5 PDLIM7 ZDHHC21 HCCS S100A4 MSH3 RORA TRNAU1AP LHX6 SATB1 C14orf180 DLGAP4 MADCAM1 TTC31 WNK2 TRAF4 RNF180 PIGF TP53TG5 ROCK2 FAM53A KYAT1 ALKBH4 RRP8 NRP2 COBLL1 UBE2O MYOM1 KATNB1 PDLIM5 CAMTA1 IGF2 NMI EEF1AKMT1 LRP4 MYH10 MAFG CD3E ZC3H6 MSI2 SLC25A22 SLC22A31 RFC3 YWHAB SMAD5 P2RX7 COPS4 NUCB2 STK4 CHST13 DHODH KIAA0753 PRRG1 SLC12A9 IDE PEX13 SLIT3 AKAP13 RNF4 MED20 RHOU RALGPS1 ENTPD4 RASSF7 ERG28 ALS2 EPN3 FGF13 TMEM51 SLC52A3 QTMAN S100A1 BCL11B ITPRID2 NECAB2 SHQ1 EMILIN1 MYLK4 ZC3H12C NTMT2 GJA1 STXBP5 ORAI1 SLC6A1 WFDC1 HMX3 CAPRIN1 OGFRL1 RNF14 ABCC9 GRAP KIF21B RBFA ALG11 TRAF3IP2 TIAM2 BMP8B ERBB2 FKBP15 DERL2 GATA3 MVP CCSER2 MSN AIG1 KLHL31 GPR137B STYK1 HEPH FPGS AMN PDZK1IP1 NIPAL3 SDHA KPNA1 FBXL4 SCAPER PIGV ATP6V0B MOCS1 VDAC1 BPGM TCEA1 KDM1A JPT1 TXNIP ELMO3 GINS3 PHKB HOXD13 MYO9B PHLDA1 JPH1 BATF RAB23 DNAJC21 TMEM117 SOWAHC IWS1 RHPN1 PRMT9 ZP1 MYO6 TTI2 VPS13A RASL10B UBE2M NR2C2 CCSER1 OLIG2 RBM38 MGAT5 HSPA4L PCNT MFN1 C7 DDO GFPT1 TIMMDC1 ALX4 CDH15 GCHFR NKTR MICAL1 MKX ACKR4 THBS2 GPRIN3 BACE1 CEP164 SGCA PITPNM2 POSTN LRRFIP1 SEC24D CYTH3 GPR27 LSM12 FUT8 EDNRA PABPC4 PNPLA7 WNT6 PPM1B KIAA1958 GMIP JAK2 ITGB5 FHL5 ASPNAT MIF RGCC AGL SH3BGRL MUTYH SIAH1 SRP14 ZYG11B SIMC1 GOLPH3L KLHL6 S100A6 TMEM116 PYROXD2 CSTF2 SYK COL9A2 GSDME CADM1 WWP1 CAND2 WIPI1 USP24 ACTG1 RUNX1 CD6 PPP6R2 CCL19 EIF1B HIC2 MRAS SNX19 GRAP2 CD5 CADM3 TSLIG3A ASAP1 DOCK4 RBFOX2 SSR2 RB1 HEXA CLK3 CDKN1C KAZALD1 RPA2 GYS1 APBB2 PML JADE1 WLS ELAPOR1 TLL1 TNFRSF18 BMAL1 SPSB3 NUDT3 DIP2B TNRC6C PPP2R2A RREB1 PDIA3 MIMS1 CHGB CLUH HACD3 APC HOXA1 ACACA NPC2 TPP2 ARIH2 ASS1 GDE1 DCN MTERF2 BID USP45 ABLIM3 RBBP4 MEX3D NEURL1 SYT7 PDXP MPL NAA16 SLC1A6 UBR2 MYPN COL8A1 VPS13D LECT2 EVX1 IARS1 DEK MARK2 SOD3 HSPH1 ABCA5 ATG101 HIPK3 CRLF3 ANKRD24 SLC35E3 USP47 NCAM1 VPS37C TBC1D2B SLC39A11 SUGP2 NABP1 AMMECR1L SERPINE2 OCRL IL36RN NDFIP2 COL1A1 NCALD VCPKMT ARCN1 MARVELD3 PGK1 SORCS1 FYN CCT5 EIF5A2 IGSF1 LDB3 COMP MAP3K1 PANK4 PTHLH CLSTN1 ITPR2 IER5L ELK3 MEIS2 CD247 ZNF711 UFL1 CHSY3 GLMP FXR1 VSIG4 COQ3 ENO2 ROBO3 SLC25A19 PSMD3 RNF11 TPPP SYNGR1 TMPRSS13 ACTR3B BCAN RYR3 ZBTB42 ATIC RBIS ADCY7 KIAA0319L MXRA8 FAM32A CDC27 CGAS RRP9 CLTCL1 UBE3A RTKN2 RARRES1 TATDN1 UBE2W MKNK1 PDSS2 IGLL1 HPCAL1 FN1 BCKDHA CEP63 NCF4 NCOA5 GRK2 ACTR10 FNDC5 RPL3 GPR155 CCR5 MACF1 TGOLN2 PDE8A MGAT3 HIBCH FAM117B TARS2 FUBP1 PPP3CA ASAH1 NANS DOCK8 NLN COQ9 DAGLB MYO18A C1QA TAF3 FOXRED1 NAP1L1 SOS2 SLC30A7 MPEG1 XYLB CHST9 CTTNBP2NL SRSF4 QSER1 SEMA3B OSMR L3MBTL1 SLC66A2 CD276 TAX1BP1 DPP8 CHMP7 HMG20A METTL21C MST1 CREB3 EVL SMG9 TMSB15B GRB2 ASB10 PMS1 MRPS26 LGALSL PLEKHA7 USP22 NOM1 CST7 PGM3 RGS14 NDUFA10 SEC11A FSD2 PRKAB2 CMPK1 UBE3C SPEG DUSP7 GOLGA7 NCS1 BAZ1A USP37 ENTPD6 ANKRD44 YRDC SLC25A12 TICAM1 LGMN CASP1 PTX3 FAH KLHL22 FBXO9 SLC22A23 RAD51AP1
Column: Table_2.xlsx-7-week-old-Unnamed_1
Caption: the expression of their non-WB counterparts. The complete DE transcripts lists are available in **Supplementary Table 2**  Click here for additional data file

Genes (76): SEC24D SUCLA2 BMP8B CMPK1 ITGB5 DDO CCL19 MPL PABPC4 HSPA4L NDUFA10 RUNX1 RYR3 SSR2 HACD3 OSMR MRAS VDAC1 CCR5 CPEB4 NANS HSPA5 PPP2R2A YWHAB NPC2 ALG12 AGL ORAI1 ASS1 MGAT5 FN1 CHMP7 ATP6V0B TNFRSF18 STK4 GRK2 CTSS FGF16 DHODH SOS2 DERL2 ENTPD2 CHST9 PIGF COLEC12 MGAT5B CREB3 ERBB2 DNAJC1 ATIC PDXP BID HEXB LGMN HIBCH GFPT1 CLTCL1 ACTG1 SDHA CCR7 ALG11 ENTPD4 THBS2 KPNA1 PGK1 FBXO6 ASAH1 ENO2 PDIA3 EDNRA PANK4 BPGM MIF ADCY7 JAK2 NCF4
Column: Table_4.xlsx-enriched_pathways_in_7wk-Unnamed_3
Caption: in 7wk broilers (Table 4). Considering the DE transcripts listed in the metabolic pathways (**Supplementary Table 4**)  Click here for additional data file

Genes (28): ILK CCSER1 CAMTA1 SPEG MYLK DOCK8 ABLIM3 LDHA TLL1 WHAMM CCL19 PXN PTK2 ACTN1 VCL CAPN3 ITGB5 MYL10 SGCD ITGA8 SLIT3 SOD3 BCAN TLN1 RASL10B SBNO2 DEK PHKB
Column: Table_1.xlsx-Primer_for_qPCR-Unnamed_1
Caption: 2015. A total of 30 genes were chosen for confirming the microarray data. Primers (**Supplementary Table 1**)  Click here for additional data file

Genes (8): ITGA8 PTK2 PXN ILK TLN1 VCL ACTN1 ITGB5
Column: Table_1.xlsx-Primer_for_ddPCR-Unnamed_1
Caption: 2015. A total of 30 genes were chosen for confirming the microarray data. Primers (**Supplementary Table 1**)  Click here for additional data file

Genes (41): AKT3 AKR1B10 SMYD1 RTEL1 GATM PCBD1 ARPC1A PDGFB FYCO1 NME1 PEX11G PDIA3 SLC27A2 ACSL1 NT5C3A NOS1 AKR1D1 IPMK MAOB ARF5 BCO1 HSP90B1 AGL RYR3 TIGAR CTSB LCLAT1 LAMC1 ENTPD2 TRAF5 MGAT4C SIRT6 PDGFA PRKAB1 LPCAT2 GFUS ARSB IL18 LPAR4 TPM1 PPARD
Column: Table_3.xlsx-top_pathways_rearranged-Unnamed_3
Caption: Zambonelli et al., 2016. In detail, among the DE transcripts listed in the pathways (**Supplementary Table 3**)  Click here for additional data file

Paper: PMC8273767
